Paper: PMC5649136
Source: Rummagene, which extracts columns of genes from supplementary tables. Genes are given as human symbols even where the study used another organism, and not in the table's order.

Column: fneur-08-00505.nxml--Gene
Caption: determine a possible genetic etiology, but the genetic architecture of LGS is highly heterogeneous (**1**)  Examples of gene tests that might elucidate LGS genetic etiologySCN1ASLC2A1STXBP1DNM1GABRB3
Genes (5): GABRB3, DNM1, SCN1A, SLC2A1, STXBP1
